Source: Rummagene, which extracts columns of genes from supplementary tables. Genes are given as human symbols even where the study used another organism, and not in the table's order.

Genes (7): HSPA13 HSPA14 HSPA5 HSPA6 HSPA8 HSPA9 HYOU1
Column: v1.xml-Table_1-Systematic_name

Paper: PMC3623542
